Source: Rummagene, which extracts columns of genes from supplementary tables. Genes are given as human symbols even where the study used another organism, and not in the table's order.

Genes (6): BDNF, FGF2, GDNF, IL10, IL6, VEGFA
Column: ndt-14-459.nxml--Name
Caption: Detailed list of ELISA kitsBDNFGDNFFGF-2VEGFIL-1βIL-6IL-10TNF-αCortisol

Paper: PMC5810520
